Paper: PMC6408838
Gene lists read by software from the paper's tables and supplementary files (Rummagene). Names were converted to human gene symbols, whatever the organism studied; row order is not kept.

Column: 12936_2019_2694_MOESM1_ESM.docx-1-Fraction
Caption: Bioassay-guided fractionation and isolation of gametocytocidal compounds **1**  Additional file 1: Table S1. Inhibition of in vitro viability of late stage gametocytes of Plasmodium falciparum (NF54 strain) by crude extract and fractions of Artemisia afra. Table S2. Inhibition of Plasmodium falciparum late gametocyte stages by fractions from column 1. Table S3. IC50 values of Artemisia afra chloroform fraction, compounds 1 and 2 on intra-erythrocytic asexuals, early gametocytes and late stage gametocytes. Fig. S1. Base Peak Ion chromatograms from UPLC-MS analysis using ESI +ve mode for fractions A) F10, B) F11, C) F13 and D) F19. Fig. S2. Full dose-response curve plots for artemisinin (ART) and methylene blue (MB) against late-stage Plasmodium falciparum gametocytes
Genes (10): F7, F11, F8, F3, ATP5PF, F10, F2, F9, F5, F12
